Gene lists read by software from the paper's tables and supplementary files (Rummagene). Names were converted to human gene symbols, whatever the organism studied; row order is not kept.

Genes (50): SNAI1, PFKFB2, ANLN, CEBPG, YAP1, PTPN11, TLR4, TRAF6, PKM, LRP6, MSI1, SCAI, MMP11, IGF2, MUC1, KLF12, TRIM44, VEGFA, FSCN1, MACC1, PRDM16, AFP, NFKB1, LATS2, SLC1A5, CD44, MAP7, USP7, EZH2, DGCR8, YWHAZ, TPD52, HMGB3, CCND2, HMGA1, SIRT1, FOXM1, ROR1, PRPF39, MMP2, FMNL3, MMP16, TIMP3, XRCC5, ENTPD1, ABCC1, E2F3, SNX5, JAM3, PIK3CB
Column: ijmsv20p0818.nxml--Ref
Caption: many of their own growth signals by inducing tumor cells to be blocked at G**1**  ceRNA network mediated by tumor-driven exosomal circRNAs in cancersIGF2TIM-3JAM3USP7AFPPRPF39CD39MMP-16LRP6XRCC5EZH2CCND2TIMP3GEF-H1, RhoAPKM2TGF-β1hTERTMSI1FOXM1DGCR8KLF12PRDM16MAP7YAP1VEGFAMMP11VEGFYWHAZE2F3TLR4SLC1A5SIRT1MACC1HMGB3SNX5FSCN1LATS2ROR1ABCC1TRIM44PD1/PDL1GLUT1/HK2/LDHASHP2HMGA1MUC1PD1CEBPGFMNL3NF-kBMMP2CD44Akt1ANLNPIK3CBPFKFB2SCAITRAF6IGF-1RSNAIL1TPD52BMI-1

Paper: PMC10198146
